Gene lists read by software from the paper's tables and supplementary files (Rummagene). Names were converted to human gene symbols, whatever the organism studied; row order is not kept.

Genes (1696): A1BG, AADACL3, AAMDC, AASDH, ABCA5, ABCB9, ABCC11, ABCG2, ABHD12, ABI3BP, ABT1, ABTB3, ACCS, ACER3, ACKR3, ACOT1, ACOT12, ACOT2, ACOT4, ACOX3, ACP6, ACSM1, ACTG1, ACTR3C, ACTR5, ACTR8, ADAD2, ADAM15, ADAR, ADAT1, ADAT2, ADCY4, ADGRL2, ADGRV1, ADHFE1, ADIRF, ADPRHL1, AFG2B, AFP, AGA, AGFG1, AGMO, AGTR1, AGXT2, AHI1, AHRR, AKAP1, AKAP10, AKIRIN1, AKR7A2, AKR7A3, AKTIP, ALDH18A1, ALDH1A3, ALDH5A1, ALG1, ALKBH8, AMACR, AMDHD1, AMFR, AMIGO1, AMZ2, ANAPC13, ANAPC4, ANG, ANKEF1, ANKRD10, ANKRD22, ANKRD26, ANKRD6, ANXA10, ANXA11, ANXA13, ANXA5, AOAH, AOC1, AP3M2, AP3S2, AP4B1, APBB1IP, APIP, APOBEC3G, APOBEC4, APOL1, APOL5, ARFIP1, ARGLU1, ARHGAP1, ARHGAP10, ARHGEF19, ARHGEF28, ARHGEF35, ARHGEF37, ARID3B, ARL16, ARL17A, ARL17B, ARL3, ARL6IP5, ARMC1, ARMC9, ARNT, ARPIN, ARPP21, ARSA, ARSB, ASAH2B, ASAP1, ASAP3, ASGR2, ASNS, ASRGL1, ATG2B, ATIC, ATOH7, ATP11A, ATP13A2, ATP23, ATP5MC1, ATPAF2, ATRAID, ATXN7L2, AVL9, AVPI1, B3GAT1, B3GLCT, BAG5, BAK1, BBS10, BBS2, BCAS1, BCL6, BCO2, BDH2, BHLHE40, BICD2, BIRC7, BLOC1S2, BLVRB, BMPR1A, BMPR2, BNIP1, BORCS7, BRCA1, BRI3, BRWD1, BSN, BTBD16, BTN3A2, BTNL3, BTNL8, BTNL9, C10orf88, C12orf43, C12orf76, C14orf119, C15orf40, C16orf86, C19orf18, C19orf53, C1D, C1GALT1, C1QTNF4, C1orf105, C1orf115, C1orf216, C1orf50, C1orf53, C4orf33, C6orf141, C9orf152, C9orf43, CA5A, CAB39L, CADM1, CALHM6, CAMKK2, CAMLG, CAPN12, CAPS, CARD10, CARD19, CARD6, CARD8, CARS2, CASP7, CASP9, CAST, CATSPERB, CATSPERE, CBLN1, CBR3, CBS, CCAR2, CCDC102A, CCDC122, CCDC134, CCDC15, CCDC25, CCDC32, CCDC38, CCDC66, CCDC68, CCDC77, CCDC88B, CCNO, CCT5, CCT6B, CD151, CD164L2, CD276, CD2BP2, CD40, CD46, CD52, CD59, CD80, CD9, CDA, CDC14A, CDC16, CDC40, CDC7, CDH15, CDH6, CDHR2, CDK20, CDK2AP1, CDK5RAP2, CDK7, CDYL2, CEACAM21, CEBPZOS, CELSR2, CENPN, CENPP, CENPQ, CENPX, CEP104, CEP15, CEP192, CEP57, CEP68, CEP70, CEP85L, CEP89, CFAP144, CFAP263, CFAP410, CFAP74, CFAP91, CFHR1, CFHR3, CFHR4, CFLAR, CGA, CHAD, CHAF1A, CHCHD2, CHCHD6, CHEK2, CHI3L1, CHI3L2, CHL1, CHMP4C, CHRM3, CHRNA4, CHRNE, CHST12, CHTOP, CHURC1, CIAO1, CIB1, CIB2, CIMIP5, CINP, CISD1, CKAP2, CKB, CKMT1A, CKS2, CLBA1, CLCN6, CLDN16, CLEC12A, CLGN, CLHC1, CLIP2, CLN5, CLN8, CMPK1, CMTR2, CNGA1, CNIH4, CNN3, CNNM1, CNTLN, COA6, COA7, COL21A1, COL23A1, COL4A4, COL5A3, COL6A6, COL7A1, COMMD10, COMMD7, COPG2, COPRS, COPS7A, COQ5, COQ6, CORO1C, COX10, COX16, COX6A2, COX7A1, COX7A2L, CPE, CPEB4, CPLANE2, CPLX1, CPNE1, CPSF1, CPXM2, CREBRF, CRELD2, CRIP3, CRIPT, CRIPTO, CRLS1, CRTAP, CRYBB2, CRYBG1, CSE1L, CSNK1G3, CSTA, CSTB, CTDP1, CTNNAL1, CTSC, CTSH, CTSW, CWC15, CWF19L1, CWF19L2, CWH43, CXCL14, CYB561D2, CYB5D2, CYB5R2, CYB5R3, CYFIP2, CYP1B1, CYP2D6, CYP2U1, CYP3A5, CYP3A7, CYP4F12, CZIB, DAAM1, DACT2, DACT3, DBF4B, DBH, DBI, DBN1, DBNL, DCAF4, DCDC1, DCLRE1B, DCP1B, DCPS, DCTD, DCTN5, DDAH1, DDIAS, DDT, DDX1, DDX11, DDX31, DDX51, DDX60L, DECR1, DECR2, DEF8, DELE1, DENND2D, DEPTOR, DFFB, DGKE, DHFR2, DHRS1, DHRS2, DHRS7, DHX33, DHX58, DIS3L, DISP2, DLG1, DLG5, DLK2, DMTN, DNA2, DNAH11, DNAJC15, DNAJC22, DNALI1, DNTTIP1, DOCK10, DOCK8, DOP1A, DOP1B, DPF2, DPYSL4, DRAM2, DRC4, DRC8, DSCC1, DTD1, DTNBP1, DTX4, DUS3L, DUSP18, DYDC2, DYNC2I1, EBF3, ECRG4, EDEM2, EEF1AKMT2, EEF1AKMT3, EFCAB12, EFCAB14, EFHB, EFHD1, EFL1, EFNB3, EID1, EIF1AD, EIF2A, EIF2B2, EIF2S2, EIF3F, EIF4A3, EIF4E2, EIF5A, EIF6, ELAC2, ELFN2, ELMOD1, ELOA2, ELOVL2, ELP1, EMC9, EMID1, EMSY, ENAH, ENDOG, ENOSF1, ENPP4, ENPP7, ENTPD1, ENTPD4, ENTPD6, EPHA2, EPHX2, EPSTI1, ERAP1, ERAP2, ERCC3, ERCC6L2, ERCC8, ERMAP, ERO1B, ERP27, ESPL1, ESR1, ETHE1, ETNK1, ETV7, EVC, EVL, EXO5, EXOC2, EXOC3, EXOC3L4, EXOC4, EXOC8, EXOSC6, EYA2, EZR, F12, F13B, F2RL1, FAAP20, FADS1, FADS3, FAHD1, FAM131A, FAM149A, FAM149B1, FAM151A, FAM162B, FAM170A, FAM171A1, FAM174B, FAM177A1, FAM184A, FAM20B, FAM219B, FAM241B, FAM53A, FANCA, FARP2, FASTKD1, FBLL1, FBN2, FBXL20, FBXL5, FBXO15, FBXO27, FBXO28, FCER1G, FCGR2B, FCHO2, FCN1, FCRLB, FDX1, FDXR, FEM1A, FES, FEZ2, FGD6, FGF12, FGGY, FHIP2A, FHL2, FHOD3, FIGNL1, FIRRM, FIS1, FKBP1A, FLCN, FLRT3, FLYWCH2, FMO1, FMO2, FMO4, FN3KRP, FOLR3, FOXRED1, FOXRED2, FPGT, FSCN1, FSTL5, FTCDNL1, FTSJ3, FZD8, G3BP1, G3BP2, GAA, GAB2, GALC, GALK1, GALK2, GAS2, GAS6, GASK1A, GATB, GBA3, GBF1, GBP3, GCC1, GCLC, GEN1, GET1, GFM1, GFOD1, GGT1, GIGYF1, GIGYF2, GIMAP2, GIMAP7, GIPC2, GLB1L, GLDC, GLIPR1L2, GLMP, GLRB, GLT1D1, GMDS, GNA11, GNAI3, GNAL, GNLY, GNMT, GOLGA1, GOLGA8A, GOLGB1, GOLIM4, GORAB, GPR160, GPR180, GPR37, GPR88, GPX4, GPX7, GPX8, GRAMD1A, GREM1, GRHL1, GRK4, GRM8, GSAP, GSDMA, GSK3A, GSR, GSTA1, GSTA4, GSTM1, GSTM2, GSTM3, GSTM4, GSTM5, GSTO2, GSTZ1, GTF2A1L, GTF2A2, GTF2H1, GTF2H5, GTF3C4, GTSF1, GUCY1A1, GUCY2C, GUF1, GXYLT1, H1-0, H2AJ, H4C8, H6PD, HAPSTR1, HAUS2, HAUS8, HBG1, HBG2, HBS1L, HEATR4, HEATR6, HELQ, HERPUD2, HEXD, HIBCH, HIF1A, HIKESHI, HKDC1, HLA-DQA1, HLA-DQB1, HLA-DRB1, HLA-DRB5, HLTF, HMBOX1, HMBS, HMGCL, HMX3, HNRNPH1, HNRNPL, HOXB2, HOXB6, HP1BP3, HPS6, HS3ST3A1, HSD17B11, HSD17B12, HSD17B3, HYAL3, HYI, ICA1, ICAM3, IDUA, IFI27L1, IFIT5, IFRD1, IGFLR1, IGHMBP2, IGSF23, IKBIP, IKZF1, IL17A, IL17D, IL17RB, IL1R1, IL1RAP, IL20RB, IL27, IL2RA, IMP4, IMPA1, INHBB, INTS12, INVS, IPO8, IQCB1, IQCH, IRAG1, IRF5, ITGA1, ITGAD, ITGB2, ITGB3BP, ITGB6, ITIH4, ITLN1, ITM2C, ITPA, IVD, JAZF1, JOSD1, KANSL2, KCNB1, KCNC2, KCNE2, KCNMA1, KCNS3, KCTD15, KDELR2, KDM1A, KDM2B, KDM5A, KIF12, KIF16B, KIF6, KLB, KLC1, KLHDC4, KLHL18, KLHL27, KLRC2, KNOP1, KNSTRN, KPNA3, KRT1, KRT27, KRT72, KRTCAP3, KTN1, L3MBTL3, LAG3, LAMA1, LAMA5, LAMB1, LAPTM4B, LARS1, LARS2, LCLAT1, LDAH, LDHC, LEAP2, LEFTY1, LEPROT, LGALS2, LGI2, LIAS, LIAT1, LIN7B, LIPC, LIPG, LIPT1, LITAF, LMBR1, LMF1, LNPEP, LONP1, LPA, LPCAT2, LPIN1, LRATD1, LRCOL1, LRP11, LRP1B, LRP4, LRRC14, LRRC23, LRRC39, LRRC46, LRRC57, LRRC61, LRRC8C, LRRIQ3, LRRK2, LSG1, LTBP3, LTBR, LURAP1, LY6K, LY75, LY86, LYG1, LYRM2, LYRM4, LYSMD4, LYZ, MAB21L4, MAD1L1, MAG, MAK16, MALL, MAN1C1, MAN2A1, MAN2B2, MAN2C1, MANBA, MAP1LC3A, MAP2K1, MAP3K21, MAP3K7, MAP6D1, MAPDA, MAPK9, MAPRE2, MASP2, MASTL, MATN2, MBD4, MBL2, MBLAC1, MBOAT1, MBOAT2, MBOAT7, MCM9, MCMBP, MDGA1, MDN1, MEAF6, MED10, MED15, MED16, MED19, MED20, MERTK, MEST, METTL14, METTL15, METTL18, METTL22, METTL27, MFF, MFSD6, MGME1, MGMT, MGST3, MICAL2, MICU2, MINDY4, MIPOL1, MIX23, MKRN2, MKX, MLH3, MLIP, MMAB, MMP7, MMRN1, MOCOS, MOGAT2, MORN4, MPC2, MPHOSPH6, MPP7, MPV17L, MPZL2, MR1, MRE11, MRI1, MROH2B, MROH6, MROH8, MRPL14, MRPL19, MRPL21, MRPL32, MRPL34, MRPL35, MRPL36, MRPL39, MRPL41, MRPL42, MRPL43, MRPL48, MRPS10, MRPS26, MRPS7, MRS2, MS4A14, MS4A7, MSH3, MT1E, MTARC2, MTERF4, MTHFSD, MTMR10, MTMR3, MTMR6, MTO1, MTRR, MTUS2, MUC20, MUC3A, MUL1, MUTYH, MXD4, MXRA7, MYBPH, MYLK4, MYO5C, MYOM2, MYRF, MYRFL, MYRIP, N4BP2, N4BP2L2, NAAA, NADSYN1, NAGA, NAGPA, NAP1L5, NAPG, NAPRT, NAPSA, NAXE, NBPF3, NCAPD2, NCKIPSD, NDNF, NDUFA10, NDUFA6, NDUFAF2, NDUFAF8, NDUFB1, NDUFB2, NDUFS4, NDUFS5, NDUFS6, NDUFV3, NEB, NECTIN2, NEIL2, NEK10, NEK11, NEK3, NELFCD, NEMP1, NEURL2, NFATC3, NFKBIB, NFU1, NGEF, NHERF2, NINJ1, NINJ2, NINL, NIPAL1, NIPSNAP1, NIPSNAP3B, NKD2, NKX3-1, NLRP2, NMB, NME4, NME7, NMNAT3, NMRAL1, NMRK1, NOD2, NOM1, NPHP3, NPHP4, NPR2, NPRL3, NPTXR, NQO2, NRBP1, NRDE2, NRG1, NRG4, NRXN2, NSA2, NSFL1C, NSUN2, NSUN6, NT5C3B, NT5DC3, NT5E, NTAQ1, NTN1, NTPCR, NUAK1, NUBP2, NUCLEOLIN, NUDT13, NUDT14, NUDT2, NUDT8, NUP107, NUP50, NUP85, NXN, NYNRIN, OAS1, OCA2, OLFM2, OPN1SW, OR11H6, OR7D2, ORM2, ORMDL1, OSBPL1A, OSBPL6, OSCP1, OSGEP, OSGIN2, OTUD1, OVGP1, OXT, P2RX7, PAAF1, PACRGL, PAK2, PANX1, PAPSS1, PAPSS2, PAQR6, PAQR9, PARS2, PARVB, PAX8, PCDH7, PCMTD2, PCOLCE2, PCYOX1L, PDCD5, PDE8B, PDE9A, PDS5B, PDSS1, PEMT, PERP, PEX1, PEX11A, PEX14, PEX6, PEX7, PFDN1, PFN2, PFN4, PGAP3, PGAP6, PGGHG, PGGT1B, PGM1, PHAF1, PHF11, PHLDB3, PHOSPHO2, PHPT1, PHTF1, PIGN, PIGO, PIGP, PIGZ, PIK3C2G, PILRA, PILRB, PINK1, PINLYP, PITPNC1, PKD2L1, PKIB, PKN3, PLA2G2A, PLA2G4C, PLA2G5, PLAAT2, PLCD4, PLD1, PLEKHH1, PLGLB1, PLGRKT, PLPP1, PLPP6, PLPP7, PLS1, PLSCR4, PM20D1, PMPCA, PNMA2, PNMA8A, PNPO, POFUT3, POGLUT1, POLA2, POLE4, POLI, POLR1B, POLR1D, POLR2F, POLR2J, POLR2M, POLRMT, POMC, POMGNT2, POMZP3, PON1, PON2, PON3, PPCDC, PPIF, PPIL3, PPM1M, PPP1CB, PPP1R1A, PPP2R3C, PRDM15, PRELID1, PRICKLE2, PRKAB1, PRKAR1B, PRMT2, PRMT6, PRMT7, PROCR, PROM1, PROSER1, PROZ, PRPF4, PRR15, PRR4, PRSS35, PRUNE2, PSEN2, PSMA5, PSMC5, PSMD5, PSMD9, PSMG1, PSPH, PSRC1, PTBP2, PTDSS2, PTGR1, PTGR2, PTGR3, PTPN1, PTPN12, PTPN3, PTS, PTTG1IP, PXK, PXMP2, PYGB, PYROXD1, PYROXD2, QRSL1, R3HDM4, RAB14, RAB29, RAB2A, RAB33B, RAB38, RAB3C, RABAC1, RABEP1, RACGAP1, RADIL, RAMP3, RANBP17, RAPGEF3, RASEF, RASGRP3, RASL10A, RBFA, RBM23, RBM6, RBP1, RCBTB1, RCCD1, RDH13, REEP4, RESF1, RETSAT, RFC5, RFPL1, RFTN1, RGS7, RHBDF2, RHBG, RHCE, RHOU, RIC3, RIMBP2, RINT1, RIT1, RITA1, RNASEH2B, RNF141, RNF145, RNF157, RNF167, RNPEP, ROBO3, ROPN1B, RORA, RPA2, RPAP1, RPGRIP1, RPL12, RPL8, RPL9, RPP14, RPP40, RPS16, RPS23, RPS6KA1, RPS6KB2, RPS6KL1, RPTOR, RPUSD4, RRN3, RRP15, RRP7A, RSPH3, RSU1, RTL6, RUFY1, S100A10, S100A13, S100P, SACK1D, SALL4, SAMD5, SAMM50, SAP30, SAV1, SAXO2, SCAMP5, SCAPER, SCARB1, SCCPDH, SCG5, SCGN, SCIMP, SCN4B, SCN9A, SCRN2, SCRN3, SDHAF4, SDR39U1, SEC11C, SEC16A, SEC23B, SEC31B, SELE, SELENOO, SEMA6D, SEPTIN10, SEPTIN2, SERGEF, SERPINA11, SERPINB9, SERPINF1, SERPINI1, SETD6, SETD9, SETDB2, SETMAR, SF1, SF3A1, SF3A3, SFXN2, SFXN4, SGCA, SGCD, SGSM1, SGSM2, SH3GL1, SH3YL1, SHC2, SHMT1, SHROOM3, SIGLEC12, SIPA1L2, SIRAL2, SIRPB1, SIRPB2, SIRT4, SKAP1, SLC12A8, SLC13A5, SLC15A4, SLC16A14, SLC16A9, SLC17A1, SLC17A3, SLC19A3, SLC22A10, SLC22A11, SLC22A17, SLC22A3, SLC22A9, SLC25A16, SLC25A19, SLC25A30, SLC25A32, SLC25A41, SLC29A3, SLC29A4, SLC2A8, SLC2A9, SLC35A1, SLC35B4, SLC35D4, SLC35F5, SLC37A1, SLC3A1, SLC41A3, SLC44A1, SLC44A2, SLC44A3, SLC4A7, SLC5A11, SLC5A9, SLC66A3, SLC67A1, SLC6A13, SLC7A9, SLC9A8, SLCO1A2, SLCO2A1, SLFN5, SMARCB1, SMC6, SMG5, SMG7, SMG8, SMIM19, SMIM20, SMIM24, SMPD2, SMPDL3A, SMU1, SNAP47, SNRNP25, SNRNP48, SNRPF, SNX10, SNX11, SNX16, SORBS1, SORCS2, SORT1, SOX6, SP1, SPAG7, SPAG8, SPARC, SPART, SPATA20, SPATA33, SPATA6, SPATA7, SPATC1L, SPATS2, SPCS3, SPDL1, SPG21, SPINK1, SPIRE1, SPIRE2, SPPL2A, SPPL3, SPRN, SPSB2, SPTBN5, SPTLC1, SPTLC3, SPTSSA, SPTY2D1, SRD5A1, SRD5A3, SRP14, SRP54, SRR, SRSF6, SSBP3, ST14, ST3GAL1, ST3GAL4, ST3GAL5, ST7L, STAG1, STAMBPL1, STAP2, STARD7, STEAP1, STIM2, STK31, STK38, STMP1, STON1-GTF2A1L, STOX1, STOX2, STX17, STX5, STX8, STXBP4, STXBP6, STYXL1, SUCLA2, SUCNR1, SULT1C2, SULT1E1, SULT2A1, SUMF1, SUMF2, SUPT3H, SURF6, SUSD1, SUSD2, SUSD4, SVBP, SVIL, SYCE3, SYNGR1, SYNJ2, SYNM, SYPL2, SYS1, SYT17, TAB2, TAF1B, TAF1D, TAFA5, TAMM41, TAPBPL, TAS2R19, TASP1, TATDN2, TBC1D2, TBCK, TC2N, TCFL5, TCP11L1, TDRD10, TDRD6, TDRKH, TECPR1, TEKT5, TENM2, TEX14, TEX29, TFB1M, TFB2M, TFCP2, TGDS, TGFA, TGFBI, TGM1, THBS4, THNSL2, TIGD7, TIMM44, TIMP4, TIPIN, TLCD5, TLR1, TMBIM4, TMC4, TMED6, TMEM116, TMEM121, TMEM127, TMEM147, TMEM163, TMEM176A, TMEM176B, TMEM177, TMEM179, TMEM200A, TMEM209, TMEM220, TMEM230, TMEM245, TMEM37, TMEM50B, TMEM52, TMEM60, TMEM63A, TMEM64, TMEM74B, TMEM80, TMEM9, TMEM98, TMPRSS4, TMPRSS9, TMTC1, TNC, TNPO3, TNS3, TOLLIP, TOMM7, TP53I3, TPCN2, TPK1, TPP2, TPRKB, TRA2A, TRABD, TRABD2A, TRAPPC4, TRDMT1, TREH, TREX1, TRIM2, TRIM23, TRIM29, TRIM37, TRIM4, TRIM5, TRIM63, TRIM66, TRIM9, TRIP10, TRIP4, TRIT1, TRMO, TRMT61B, TRPC4AP, TRPS1, TRPT1, TSEN15, TSFM, TSGA10, TSPAN10, TSPAN15, TSPAN33, TSPAN8, TSPYL5, TTC12, TTC19, TTC21A, TTC32, TTC38, TTC39B, TTLL7, TUBG2, TULP2, TULP3, TUSC3, TXNDC11, U2AF1L4, UBA52, UBE2K, UBE2Q2, UBFD1, UBQLNL, UBR7, UCP2, UFSP2, UGDH, UGGT2, UGT2A1, UGT2B11, UGT2B17, UGT2B28, ULK2, ULK3, UNC5B, UPF3A, UQCC1, UQCC6, UQCR10, URI1, UROD, UROS, USF1, USP31, USP36, USP43, USP48, VAMP1, VAMP4, VAMP8, VKORC1, VMO1, VNN1, VPREB3, VPS28, VPS36, VPS53, VPS8, VRK2, VRK3, VWDE, VXN, WARS2, WASF3, WBP1L, WDR18, WDR4, WDR41, WDR48, WDR6, WDR77, WDR90, WDR91, WDR97, WDSUB1, WFIKKN1, WHAMM, WIPI1, XRCC1, XRCC5, XRRA1, XYLB, YBEY, YBX2, YBX3, YEATS4, YPEL1, ZBED11, ZBTB25, ZC2HC1A, ZC3H3, ZCCHC24, ZDHHC11, ZDHHC2, ZDHHC23, ZDHHC7, ZFAND2A, ZFP30, ZFYVE16, ZFYVE19, ZFYVE28, ZFYVE9, ZHX2, ZNF107, ZNF124, ZNF132, ZNF180, ZNF184, ZNF195, ZNF211, ZNF215, ZNF217, ZNF232, ZNF235, ZNF239, ZNF266, ZNF268, ZNF283, ZNF329, ZNF334, ZNF385D, ZNF404, ZNF420, ZNF429, ZNF436, ZNF471, ZNF502, ZNF514, ZNF528, ZNF529, ZNF543, ZNF550, ZNF557, ZNF559, ZNF565, ZNF584, ZNF589, ZNF593, ZNF606, ZNF654, ZNF682, ZNF704, ZNF708, ZNF71, ZNF718, ZNF726, ZNF74, ZNF79, ZP3, ZSCAN21, ZSCAN29, ZSWIM5, ZSWIM7, ZWILCH, ZXDC
Column: 41598_2018_24219_MOESM2_ESM.xlsx-Sheet1-Unnamed_3; 41598_2018_24219_MOESM3_ESM.xlsx-mega_final_independent_hits_pub-Unnamed_3
Caption: the FDR to be less than 0.001 (Fig. 1, Table 1 and Supplementary Table **S1**)  Supplementary Table S1

Genes (1705): A1BG, AADACL3, AAMDC, AASDH, ABCA5, ABCB9, ABCC11, ABCG2, ABHD12, ABI3BP, ABT1, ABTB3, ACCS, ACER3, ACKR3, ACOT1, ACOT12, ACOT2, ACOT4, ACOX3, ACP6, ACSM1, ACTG1, ACTR3C, ACTR5, ACTR8, ADAD2, ADAM15, ADAR, ADAT1, ADAT2, ADCY4, ADGRL2, ADGRV1, ADHFE1, ADIRF, ADPRHL1, AFG2B, AFP, AGA, AGFG1, AGMO, AGTR1, AGXT2, AHI1, AHRR, AKAP1, AKAP10, AKIRIN1, AKR7A2, AKR7A3, AKTIP, ALDH18A1, ALDH1A3, ALDH5A1, ALG1, ALKBH8, AMACR, AMDHD1, AMFR, AMIGO1, AMZ2, ANAPC13, ANAPC4, ANG, ANKEF1, ANKRD10, ANKRD22, ANKRD26, ANKRD6, ANXA10, ANXA11, ANXA13, ANXA5, AOAH, AOC1, AP3M2, AP3S2, AP4B1, APBB1IP, APIP, APOBEC3G, APOBEC4, APOL1, APOL5, ARFIP1, ARGLU1, ARHGAP1, ARHGAP10, ARHGEF19, ARHGEF28, ARHGEF35, ARHGEF37, ARID3B, ARL16, ARL17A, ARL17B, ARL3, ARL6IP5, ARMC1, ARMC9, ARNT, ARPP21, ARSA, ARSB, ASAH2B, ASAP1, ASAP3, ASGR2, ASNS, ASRGL1, ATG2B, ATIC, ATOH7, ATP11A, ATP13A2, ATP23, ATP5MC1, ATPAF2, ATRAID, ATXN7L2, AVL9, AVPI1, B3GAT1, B3GLCT, BAG5, BAK1, BBS10, BBS2, BCAS1, BCL6, BCO2, BDH2, BHLHE40, BICD2, BIRC7, BLOC1S2, BLVRB, BMPR1A, BMPR2, BNIP1, BORCS7, BRCA1, BRI3, BRWD1, BSN, BTBD16, BTN3A2, BTNL3, BTNL8, BTNL9, C10orf88, C12orf43, C12orf76, C14orf119, C15orf40, C16orf86, C19orf18, C19orf53, C1D, C1GALT1, C1QTNF4, C1orf105, C1orf115, C1orf216, C1orf50, C1orf53, C4orf33, C6orf141, C9orf152, C9orf43, CA5A, CAB39L, CADM1, CALHM6, CAMKK2, CAMLG, CAPN12, CAPS, CARD10, CARD19, CARD6, CARD8, CARS2, CASP7, CASP9, CAST, CATSPERB, CATSPERE, CBLN1, CBR3, CBS, CCAR2, CCDC102A, CCDC122, CCDC134, CCDC15, CCDC25, CCDC32, CCDC38, CCDC66, CCDC68, CCDC77, CCDC88B, CCL16, CCNO, CCT5, CCT6B, CD151, CD164L2, CD276, CD2BP2, CD40, CD46, CD52, CD59, CD80, CD9, CDA, CDC14A, CDC16, CDC40, CDC7, CDH15, CDH6, CDHR2, CDK20, CDK2AP1, CDK5RAP2, CDK7, CDYL2, CEACAM21, CEBPZOS, CELSR2, CENPN, CENPP, CENPQ, CEP104, CEP15, CEP192, CEP57, CEP68, CEP70, CEP85L, CEP89, CFAP144, CFAP263, CFAP410, CFAP74, CFAP91, CFHR1, CFHR3, CFHR4, CFLAR, CGA, CHAD, CHAF1A, CHCHD2, CHCHD6, CHEK2, CHI3L1, CHI3L2, CHL1, CHMP4C, CHRM3, CHRNA4, CHRNE, CHST12, CHTOP, CHURC1, CIAO1, CIB1, CIB2, CIMIP5, CINP, CISD1, CKAP2, CKB, CKMT1A, CKS2, CLBA1, CLCN6, CLDN16, CLEC12A, CLGN, CLHC1, CLIP2, CLN5, CLN8, CMPK1, CMTR2, CNGA1, CNIH4, CNN3, CNNM1, CNTLN, COA6, COA7, COL21A1, COL23A1, COL4A4, COL5A3, COL6A6, COL7A1, COMMD10, COMMD7, COPG2, COPRS, COPS7A, COQ5, COQ6, CORO1C, COX10, COX16, COX6A2, COX7A1, COX7A2L, CPE, CPEB4, CPLANE2, CPLX1, CPNE1, CPSF1, CPXM2, CREBRF, CRELD2, CRIP3, CRIPT, CRIPTO, CRLS1, CRTAP, CRYBB2, CSE1L, CSNK1G3, CSTA, CSTB, CTDP1, CTNNAL1, CTSC, CTSH, CTSW, CWC15, CWF19L1, CWF19L2, CWH43, CXCL14, CYB561D2, CYB5D2, CYB5R2, CYB5R3, CYFIP2, CYP1B1, CYP2D6, CYP2D7, CYP2U1, CYP3A5, CYP3A7, CYP4F12, CZIB, DAAM1, DACT2, DACT3, DBF4B, DBH, DBI, DBN1, DBNL, DCAF4, DCDC1, DCLRE1B, DCP1B, DCPS, DCTD, DCTN5, DDAH1, DDIAS, DDT, DDX1, DDX11, DDX31, DDX51, DDX60L, DECR1, DECR2, DEF8, DELE1, DENND2D, DEPTOR, DFFB, DGKE, DHFR2, DHRS1, DHRS2, DHRS7, DHX33, DHX58, DIS3L, DISP2, DLG1, DLG5, DLK2, DMTN, DNA2, DNAH11, DNAJC15, DNAJC22, DNALI1, DNTTIP1, DOCK10, DOCK8, DOP1A, DOP1B, DPF2, DPYSL4, DRAM2, DRC4, DRC8, DSCC1, DTD1, DTNBP1, DTX4, DUS3L, DUSP14, DUSP18, DYDC2, DYNC2I1, EBF3, ECRG4, EDEM2, EEF1AKMT2, EEF1AKMT3, EFCAB12, EFCAB14, EFHB, EFHD1, EFNB3, EID1, EIF1AD, EIF2A, EIF2B2, EIF2S2, EIF3F, EIF4A3, EIF4E2, EIF5A, EIF6, ELAC2, ELFN2, ELMOD1, ELOA2, ELOVL2, ELP1, EMC9, EMID1, EMSY, ENAH, ENDOG, ENOSF1, ENPP4, ENPP7, ENTPD1, ENTPD4, ENTPD6, EPHA2, EPHX2, EPPK1, EPSTI1, ERAP1, ERAP2, ERCC3, ERCC6L2, ERCC8, ERMAP, ERO1B, ERP27, ESPL1, ESR1, ETHE1, ETNK1, ETV7, EVC, EVL, EXO5, EXOC2, EXOC3, EXOC3L4, EXOC4, EXOC8, EXOSC6, EYA2, EZR, F12, F13B, F2RL1, FAAP20, FADS1, FADS3, FAHD1, FAM131A, FAM149A, FAM149B1, FAM151A, FAM162B, FAM170A, FAM171A1, FAM174B, FAM177A1, FAM184A, FAM20B, FAM219B, FAM241B, FAM53A, FANCA, FARP2, FASTKD1, FBLL1, FBN2, FBXL20, FBXL5, FBXO15, FBXO27, FBXO28, FCER1G, FCGR2B, FCHO2, FCN1, FCRLB, FDX1, FDXR, FEM1A, FES, FEZ2, FGD6, FGF12, FGGY, FHIP2A, FHL2, FHOD3, FIGNL1, FIRRM, FIS1, FKBP1A, FLCN, FLRT3, FLYWCH2, FMO1, FMO2, FMO4, FN3KRP, FOLR3, FOXRED1, FOXRED2, FPGT, FSCN1, FSTL5, FTCDNL1, FTSJ3, FZD8, G3BP1, G3BP2, GAA, GAB2, GALC, GALK1, GALK2, GAS2, GAS6, GASK1A, GATB, GBA3, GBF1, GBP3, GCC1, GCLC, GEN1, GET1, GFM1, GFOD1, GGT1, GIGYF1, GIGYF2, GIMAP2, GIMAP7, GIPC2, GLB1L, GLDC, GLIPR1L2, GLMP, GLRB, GLT1D1, GMDS, GNA11, GNAI3, GNAL, GNLY, GNMT, GOLGA1, GOLGA8A, GOLGB1, GOLIM4, GORAB, GPIHBP1, GPR160, GPR180, GPR37, GPR88, GPX4, GPX7, GPX8, GRAMD1A, GREM1, GRHL1, GRK4, GRM8, GSAP, GSDMA, GSK3A, GSR, GSTA1, GSTA4, GSTM1, GSTM2, GSTM3, GSTM4, GSTM5, GSTO2, GSTT1, GSTZ1, GTF2A1L, GTF2A2, GTF2H1, GTF2H5, GTF3C4, GTSF1, GUCY1A1, GUCY2C, GUF1, GXYLT1, H1-0, H2AJ, H4C8, H6PD, HAPSTR1, HAUS2, HAUS8, HBG1, HBG2, HBS1L, HEATR4, HEATR6, HELQ, HERPUD2, HEXD, HIBCH, HIF1A, HIKESHI, HKDC1, HLA-DQA1, HLA-DQB1, HLA-DRB1, HLA-DRB5, HLTF, HMBOX1, HMBS, HMGCL, HMX3, HNRNPH1, HNRNPL, HOXB2, HOXB6, HP1BP3, HPS6, HS3ST3A1, HSD17B11, HSD17B12, HSD17B3, HYAL3, HYI, ICA1, ICAM3, IDUA, IFI27L1, IFIT5, IFRD1, IGFLR1, IGHMBP2, IGSF23, IKBIP, IKZF1, IL17A, IL17D, IL17RB, IL1R1, IL1RAP, IL20RB, IL27, IL2RA, IMP4, IMPA1, INHBB, INTS12, INVS, IPO8, IQCB1, IQCH, IRAG1, IRF5, ITGA1, ITGAD, ITGB2, ITGB3BP, ITGB6, ITIH4, ITLN1, ITM2C, ITPA, IVD, JAZF1, JOSD1, KANSL2, KCNB1, KCNC2, KCNE2, KCNMA1, KCNS3, KCTD15, KDELR2, KDM1A, KDM2B, KDM5A, KIF12, KIF16B, KIF6, KLB, KLC1, KLHDC4, KLHL18, KLHL23, KLHL27, KLRC2, KNOP1, KNSTRN, KPNA3, KRT1, KRT27, KRT72, KRTCAP3, KTN1, L3MBTL3, LAG3, LAMA1, LAMA5, LAMB1, LAPTM4B, LARS1, LARS2, LCLAT1, LDAH, LDHC, LEAP2, LEFTY1, LEPROT, LGALS2, LGI2, LIAS, LIAT1, LILRA3, LIN7B, LIPC, LIPG, LIPT1, LITAF, LMBR1, LMF1, LNPEP, LONP1, LPA, LPCAT2, LPIN1, LRATD1, LRCOL1, LRP11, LRP1B, LRP4, LRRC14, LRRC23, LRRC39, LRRC46, LRRC57, LRRC61, LRRC8C, LRRIQ3, LRRK2, LSG1, LTBP3, LTBR, LURAP1, LY6K, LY75, LY86, LYG1, LYRM2, LYRM4, LYSMD4, LYZ, MAB21L4, MAD1L1, MAG, MAK16, MALL, MAN1C1, MAN2A1, MAN2B2, MAN2C1, MANBA, MAP1LC3A, MAP2K1, MAP3K7, MAP6D1, MAPDA, MAPK9, MAPRE2, MASP2, MASTL, MATN2, MBD4, MBL2, MBLAC1, MBOAT1, MBOAT2, MBOAT7, MCM9, MCMBP, MDGA1, MDN1, MEAF6, MED10, MED15, MED16, MED19, MED20, MERTK, MEST, METTL14, METTL15, METTL18, METTL22, METTL27, MFF, MFSD6, MGME1, MGMT, MGST3, MICAL2, MICU2, MINDY4, MIPOL1, MIX23, MKRN2, MKX, MLH3, MLIP, MMAB, MMP7, MMRN1, MOCOS, MOGAT2, MORN4, MPC2, MPHOSPH6, MPP7, MPV17L, MPZL2, MR1, MRE11, MRI1, MROH2B, MROH6, MROH8, MRPL14, MRPL19, MRPL21, MRPL32, MRPL34, MRPL35, MRPL36, MRPL39, MRPL41, MRPL42, MRPL43, MRPL48, MRPS10, MRPS26, MRPS7, MRS2, MS4A14, MS4A7, MSH3, MT1E, MTARC2, MTERF4, MTHFSD, MTMR10, MTMR3, MTMR6, MTO1, MTRR, MTUS2, MUC20, MUC3A, MUL1, MUTYH, MXD4, MXRA7, MYBPH, MYLK4, MYO5C, MYOM2, MYRF, MYRFL, MYRIP, N4BP2, N4BP2L2, NAAA, NADSYN1, NAGA, NAGPA, NAP1L5, NAPG, NAPRT, NAPSA, NAXE, NBPF3, NCAPD2, NCKIPSD, NDNF, NDUFA10, NDUFA6, NDUFAF2, NDUFAF8, NDUFB1, NDUFB2, NDUFS4, NDUFS5, NDUFS6, NDUFV3, NEB, NECTIN2, NEIL2, NEK10, NEK11, NEK3, NELFCD, NEMP1, NEURL2, NFATC3, NFKBIB, NFU1, NGEF, NHERF2, NINJ1, NINJ2, NINL, NIPAL1, NIPSNAP1, NIPSNAP3B, NKD2, NKX3-1, NLRP2, NMB, NME4, NME7, NMNAT3, NMRAL1, NMRK1, NOD2, NOM1, NPEPL1, NPHP3, NPHP4, NPR2, NPRL3, NPTXR, NQO2, NRBP1, NRDE2, NRG1, NRG4, NRXN2, NSA2, NSFL1C, NSUN2, NSUN6, NT5C3B, NT5DC3, NT5E, NTAQ1, NTN1, NTPCR, NUAK1, NUBP2, NUCLEOLIN, NUDT13, NUDT14, NUDT18, NUDT2, NUDT8, NUP107, NUP50, NUP85, NXN, NYNRIN, OAS1, OCA2, OLFM2, OPN1SW, OR11H6, OR7D2, ORM2, ORMDL1, OSBPL1A, OSBPL6, OSCP1, OSGEP, OSGIN2, OTUD1, OVGP1, OXT, P2RX7, PAAF1, PACRGL, PAK2, PANX1, PAPSS1, PAPSS2, PAQR6, PAQR9, PARS2, PARVB, PAX8, PCDH7, PCMTD2, PCOLCE2, PCYOX1L, PDCD5, PDE8B, PDE9A, PDS5B, PDSS1, PEMT, PERP, PEX1, PEX11A, PEX14, PEX6, PEX7, PFDN1, PFN2, PFN4, PGAP3, PGAP6, PGGHG, PGGT1B, PGM1, PHAF1, PHF11, PHLDB3, PHOSPHO2, PHPT1, PHTF1, PIGN, PIGO, PIGP, PIGZ, PIK3C2G, PILRA, PILRB, PINK1, PINLYP, PITPNC1, PKD2L1, PKIB, PKN3, PLA2G2A, PLA2G4C, PLA2G5, PLAAT2, PLCD4, PLD1, PLEKHH1, PLGLB1, PLGRKT, PLPP1, PLPP6, PLPP7, PLS1, PLSCR4, PM20D1, PMPCA, PNMA2, PNMA8A, PNPO, POFUT3, POGLUT1, POLA2, POLE4, POLI, POLR1B, POLR1D, POLR2F, POLR2J, POLR2J3, POLR2M, POLRMT, POMC, POMGNT2, POMZP3, PON1, PON2, PON3, PPCDC, PPIF, PPIL3, PPM1M, PPP1CB, PPP1R1A, PPP2R3C, PRDM15, PRELID1, PRICKLE2, PRKAB1, PRKAR1B, PRMT2, PRMT6, PRMT7, PROCR, PROM1, PROSER1, PROZ, PRPF4, PRR15, PRR4, PRSS35, PRUNE2, PSEN2, PSMA5, PSMC5, PSMD5, PSMD9, PSMG1, PSPH, PSRC1, PTBP2, PTDSS2, PTGR1, PTGR2, PTGR3, PTPN1, PTPN12, PTPN3, PTS, PTTG1IP, PXK, PXMP2, PYGB, PYROXD1, PYROXD2, QRSL1, R3HDM4, RAB14, RAB29, RAB2A, RAB33B, RAB38, RAB3C, RABAC1, RABEP1, RACGAP1, RADIL, RAMP3, RANBP17, RAPGEF3, RASEF, RASGRP3, RASL10A, RBFA, RBM23, RBM6, RBP1, RCBTB1, RCCD1, RDH13, REEP4, RESF1, RETSAT, RFC5, RFPL1, RFTN1, RGS7, RHBDF2, RHBG, RHCE, RHOU, RIC3, RIMBP2, RINT1, RIT1, RITA1, RNASEH2B, RNF141, RNF145, RNF157, RNF167, RNPEP, ROBO3, ROPN1B, RORA, RPA2, RPAP1, RPGRIP1, RPL12, RPL8, RPL9, RPP14, RPP40, RPS16, RPS23, RPS6KA1, RPS6KB2, RPS6KL1, RPTOR, RPUSD4, RRN3, RRP15, RRP7A, RSPH3, RSU1, RTL6, RUFY1, S100A10, S100A13, S100P, SACK1D, SALL4, SAMD5, SAMM50, SAP30, SAV1, SAXO2, SCAMP5, SCAPER, SCARB1, SCCPDH, SCG5, SCGN, SCIMP, SCN4B, SCN9A, SCRN2, SCRN3, SDHAF4, SDR39U1, SEC11C, SEC16A, SEC23B, SEC31B, SELE, SEMA6D, SEPTIN10, SERGEF, SERPINA11, SERPINB9, SERPINF1, SERPINI1, SETD6, SETD9, SETDB2, SETMAR, SF1, SF3A1, SF3A3, SFXN2, SFXN4, SGCA, SGCD, SGSM1, SGSM2, SH3GL1, SH3YL1, SHC2, SHMT1, SHROOM3, SIGLEC12, SIPA1L2, SIRAL2, SIRPB1, SIRPB2, SIRT4, SKAP1, SLC12A8, SLC13A5, SLC15A4, SLC16A14, SLC16A9, SLC17A1, SLC17A3, SLC19A3, SLC22A10, SLC22A11, SLC22A17, SLC22A3, SLC22A9, SLC25A16, SLC25A19, SLC25A30, SLC25A32, SLC25A41, SLC29A3, SLC29A4, SLC2A8, SLC2A9, SLC35A1, SLC35B4, SLC35D4, SLC35F5, SLC37A1, SLC3A1, SLC41A3, SLC44A1, SLC44A2, SLC44A3, SLC4A7, SLC5A11, SLC5A9, SLC66A3, SLC67A1, SLC6A13, SLC7A9, SLC9A8, SLCO1A2, SLCO2A1, SLFN5, SMARCB1, SMC6, SMG5, SMG7, SMG8, SMIM19, SMIM20, SMIM24, SMPD2, SMPDL3A, SMU1, SNAP47, SNRNP25, SNRNP48, SNRPF, SNX10, SNX11, SNX16, SORBS1, SORCS2, SORT1, SOX6, SP1, SPAG7, SPAG8, SPARC, SPART, SPATA20, SPATA33, SPATA6, SPATA7, SPATC1L, SPATS2, SPCS3, SPDL1, SPG21, SPINK1, SPIRE1, SPIRE2, SPON1, SPPL2A, SPPL3, SPRN, SPSB2, SPTBN5, SPTLC1, SPTLC3, SPTSSA, SPTY2D1, SRD5A1, SRD5A3, SRP14, SRP54, SRR, SRSF6, SSBP3, ST14, ST3GAL1, ST3GAL4, ST3GAL5, ST7L, STAG1, STAMBPL1, STAP2, STARD7, STEAP1, STIM2, STK31, STK38, STMP1, STON1-GTF2A1L, STOX1, STOX2, STX17, STX5, STX8, STXBP4, STXBP6, STYXL1, SUCLA2, SUCNR1, SULT1C2, SULT1E1, SULT2A1, SUMF1, SUMF2, SUPT3H, SURF6, SUSD1, SUSD2, SUSD4, SVBP, SVIL, SYCE3, SYNGR1, SYNJ2, SYNM, SYPL2, SYS1, SYT17, TAB2, TADA2A, TAF1B, TAF1D, TAFA5, TAMM41, TAPBPL, TAS2R19, TASP1, TATDN2, TBC1D2, TBCE, TBCK, TC2N, TCFL5, TCP11L1, TDRD10, TDRD6, TDRKH, TECPR1, TEKT5, TENM2, TEX14, TEX29, TFB1M, TFB2M, TFCP2, TGDS, TGFA, TGFBI, TGM1, THBS4, THNSL2, TIGD7, TIMM44, TIMP4, TIPIN, TLCD5, TLR1, TMBIM4, TMC4, TMED6, TMEM116, TMEM121, TMEM127, TMEM147, TMEM163, TMEM176A, TMEM176B, TMEM177, TMEM179, TMEM200A, TMEM209, TMEM220, TMEM230, TMEM245, TMEM37, TMEM50B, TMEM52, TMEM60, TMEM63A, TMEM64, TMEM74B, TMEM80, TMEM9, TMEM98, TMPRSS4, TMPRSS9, TMTC1, TNC, TNPO3, TNS3, TOLLIP, TOMM7, TP53I3, TPCN2, TPK1, TPP2, TPRKB, TRA2A, TRABD, TRABD2A, TRAPPC4, TRDMT1, TREH, TREX1, TRIM2, TRIM23, TRIM29, TRIM37, TRIM4, TRIM5, TRIM63, TRIM66, TRIM9, TRIP10, TRIP4, TRIT1, TRMO, TRMT61B, TRPC4AP, TRPS1, TRPT1, TSEN15, TSFM, TSGA10, TSPAN10, TSPAN15, TSPAN33, TSPAN8, TSPYL5, TTC12, TTC19, TTC21A, TTC32, TTC38, TTC39B, TTLL7, TUBG2, TULP2, TULP3, TUSC3, TXNDC11, TYW1B, U2AF1L4, UBA52, UBE2K, UBE2Q2, UBFD1, UBQLNL, UBR7, UCP2, UFSP2, UGDH, UGGT2, UGT2A1, UGT2B11, UGT2B17, UGT2B28, ULK2, ULK3, UNC5B, UPF3A, UQCC1, UQCC6, UQCR10, URI1, UROD, UROS, USF1, USP31, USP36, USP43, USP48, VAMP1, VAMP4, VAMP8, VKORC1, VMO1, VNN1, VPREB3, VPS28, VPS36, VPS53, VPS8, VRK2, VRK3, VWDE, VXN, WARS2, WASF3, WBP1L, WDR18, WDR4, WDR41, WDR48, WDR6, WDR77, WDR90, WDR91, WDR97, WDSUB1, WFIKKN1, WHAMM, WIPI1, XRCC1, XRCC5, XRRA1, XYLB, YBEY, YBX2, YBX3, YEATS4, YPEL1, ZBED11, ZBTB25, ZC2HC1A, ZC3H3, ZCCHC24, ZDHHC11, ZDHHC2, ZDHHC23, ZDHHC7, ZFAND2A, ZFP30, ZFYVE16, ZFYVE19, ZFYVE28, ZFYVE9, ZHX2, ZNF107, ZNF124, ZNF132, ZNF180, ZNF184, ZNF195, ZNF211, ZNF215, ZNF217, ZNF229, ZNF232, ZNF235, ZNF239, ZNF266, ZNF268, ZNF283, ZNF329, ZNF334, ZNF385D, ZNF404, ZNF420, ZNF429, ZNF436, ZNF471, ZNF502, ZNF514, ZNF528, ZNF529, ZNF543, ZNF550, ZNF557, ZNF559, ZNF565, ZNF584, ZNF589, ZNF593, ZNF606, ZNF654, ZNF682, ZNF704, ZNF708, ZNF71, ZNF718, ZNF726, ZNF74, ZNF79, ZP3, ZSCAN21, ZSCAN29, ZSWIM5, ZSWIM7, ZWILCH, ZXDC
Column: 41598_2018_24219_MOESM2_ESM.xlsx-Sheet1-Unnamed_4; 41598_2018_24219_MOESM3_ESM.xlsx-mega_final_independent_hits_pub-Unnamed_4
Caption: the FDR to be less than 0.001 (Fig. 1, Table 1 and Supplementary Table **S1**)  Supplementary Table S1

Genes (15): ACTG1, ADAM10, ALDH1A2, ANAPC11, CETP, CFH, CFHR1, CFHR3, CFHR4, CFHR5, F13B, LIPC, PILRA, PILRB, TSPAN10
Column: 41598_2018_Article_24219.nxml--Gene_ID_ENSG; 41598_2018_Article_24219.nxml--Gene_Symbol
Caption: Finally, we investigated whether any of the 5**2**  eQTL variants overlapping with genome-wide significant AMD variantsCFHR1CFHR4CFHR3F13BCFHCFHR5PILRBPILRAALDH1A2LIPCADAM10CETPTSPAN10ACTG1ANAPC11

Paper: PMC5897392
